Paper: PMC6390542
Source: Rummagene, which extracts columns of genes from supplementary tables. Genes are given as human symbols even where the study used another organism, and not in the table's order.

Column: 12864_2019_Article_5530.nxml--Gene
Genes (12): ZIC2, IGF1, HOXC8, PAX3, MYF6, HOXB9, RPS9, SIM2, TBX4, ZIC4, HOXB4, HOXC11

Column: 12864_2019_5530_MOESM3_ESM.xlsx-LDvsSM-Unnamed_1
Caption: was unsurprisingly large (Fig. 4). In relation to the baseline day 0, there were 6**3**  Table S2. List of differentially expressed genes from the contrast LD vs SM and contrasts at each time point. (XLSX 380 kb)
Genes (12): ZIC2, HOXC8, TBX4, SIM2, ZIC4, HOXB2, HOXB9, HOXA11, IGFN1, HOXC11, FOXD1, HOXB4
